Paper: PMC7406489
Gene lists read by software from the paper's tables and supplementary files (Rummagene). Names were converted to human gene symbols, whatever the organism studied; row order is not kept.

Column: 13428_2019_Article_1325.nxml--Design
Caption: could derive all effective errors for all missing response patterns of interest (see Table **4**)  Effective errors for missing patterns derived from pattern C7 {1,2,3,4,5} that keep the first and last occasion of measurementC7C5C6C4C1C3C2
Genes (6): C5, C4A, C2, C7, C6, C3
